Paper: PMC13665432
Source: Rummagene, which extracts columns of genes from supplementary tables. Genes are given as human symbols even where the study used another organism, and not in the table's order.

Column: v1.xml-Table_1-Gene_Name
Genes (11): ATM, FANCA, FANCI, FANCM, MCM8, MCM9, NBN, PSMC3IP, RECQL4, STAG3, WRN
